Paper: PMC6040738
Gene lists read by software from the paper's tables and supplementary files (Rummagene). Names were converted to human gene symbols, whatever the organism studied; row order is not kept.

Column: pone.0200080.s004.docx-0-HIV_co-factors
Caption: **S4A Table**  Putative cellular co-factors of HIV-1 integrase.(DOCX)  Click here for additional data file
Genes (13): DHX9, HNRNPK, HNRNPU, ID1, KPNB1, PPM1B, RBM10, RPN2, SEC61B, SERBP1, SNRPD3, TAB3, XRCC5
